Source: Rummagene, which extracts columns of genes from supplementary tables. Genes are given as human symbols even where the study used another organism, and not in the table's order.

Genes (10): BCL11A, CCL2, FFAR3, GCK, GIPR, IGFBP7, PRKCZ, PTPN1, SLC30A8, TCF7L2
Column: fendo-09-00744.nxml--Genes_investigated

Paper: PMC6288427
